Paper: PMC8674973
Gene lists read by software from the paper's tables and supplementary files (Rummagene). Names were converted to human gene symbols, whatever the organism studied; row order is not kept.

Column: etm-23-01-11010.nxml--Host_gene
Caption: groups, hence it was not possible to obtain P-values involving changes in circRNA expression. **Table I**  Top 10 dysregulated circRNAs in hepatitis B virus-positive liver cancer cellsMYCBP2HECW1ACOT9SLPIHIF1AGOLGB1CTHRC1GOLGA1MORC2ATRX
Genes (10): ACOT9, ATRX, CTHRC1, GOLGA1, GOLGB1, HECW1, HIF1A, MORC2, MYCBP2, SLPI
